Source: Rummagene, which extracts columns of genes from supplementary tables. Genes are given as human symbols even where the study used another organism, and not in the table's order.

Genes (27): SH2B3, CDH1, HAPSTR1, CTNNB1, FSTL5, NXN, APC, NABP1, LAMC1, BMP4, SMAD7, TPD52L3, MYC, GATA3, CYP17A1, TFEB, POLD3, NR3C2, FOXL1, LRIG1, TERT, GREM1, EIF3H, CDKN1A, NOS1, DUSP10, PREX1
Column: 439_2019_1989_MOESM1_ESM.docx-1-Previously_Purported_Genes
Caption: Supplementary material 1 (DOCX 1347 KB)

Paper: PMC6483948
